Paper: PMC5601644
Source: Rummagene, which extracts columns of genes from supplementary tables. Genes are given as human symbols even where the study used another organism, and not in the table's order.

Column: oncotarget-08-58199-s002.xls-Supplementary_Table_S2-Unnamed_5
Caption: located in microRNA, 1,585 CpGs in the gene promoters were assayed in this study (**Supplementary Table 2**)
Genes (455): OR10A2 SPARC DKK4 GPX3 SLC17A9 CHRND LGI1 KIF19 ALOX15 CCL11 CXCL17 UCN GABRA4 BST2 OR4A15 LEP OCSTAMP FERD3L SLC49A3 MT1A CACNG1 SLC2A14 SFXN5 LGALS1 PAH CYP7B1 SLC34A2 DEFB121 EVPLL ZNF154 PON1 SORCS3 MAGI2 OR5T1 NYNRIN FBXO39 HAAO SACK1E OR4B1 SPMIP5 KIAA1549L FER1L5 RIPK3 FOXE1 SFRP5 INA CFAP161 FLRT2 ZNF660 SLC16A4 PAQR7 RAD51AP2 FNDC11 GPX7 SYNPO HES3 ADAMTS12 PXDNL CCDC181 CRYGD TEKTL1 FAIM2 BANF2 COX7B2 ERICH6B TRIP6 FBXO17 TACR3 ADGRE3 ETV2 GPR26 ERICH3 LPL TCN1 CCK RARA ANGPT1 PTPRN RARRES2 EFCAB8 FABP3 COL16A1 OR51B5 GJA4 FABP7 KIAA1614 GAS2L2 NAALAD2 OR51M1 KLHL3 KRTAP5-7 THBS4 UCHL1 LPA COL7A1 CRHR2 IL2RB FCRL3 KLHDC8A ZFP42 GDAP1L1 EGFLAM HAPLN3 CAV1 CDO1 CXCL1 NPY5R RGS22 DHRS4L2 CMTM2 SLC6A2 IKZF1 KLK1 MARCO MAP1A PLA2G5 SLC16A12 CNN1 SLC18A2 OR8H2 ZNF492 DNAJC6 MYO16 VTCN1 KRTAP1-1 PGLYRP3 UBQLN3 GRM6 CHRNB4 IFNGR2 GPX6 SPATS1 HOXB8 HOXA7 TBX18 PNPLA2 TMEM106A ARSG CDH5 EFEMP2 ADCY4 OLIG2 MYH4 OR6A2 CPA1 C1orf87 CBLN4 IGFBP4 PAX6 LHX1 SSTR4 HPDL KRT5 PGAP4 GSTP1 COL17A1 PRDM8 IQSEC1 NHLRC4 SOST IL1R2 SCT BCL9L PHOX2A FGF2 RASSF10 NIPAL4 FAM162B FOXI2 PSTPIP1 OOSP2 OR6K2 PLBD1 OR52N2 DOCK2 CD5L RAPGEFL1 NKX2-6 ALDH1L1 CSTA DPP6 KCNE3 LSAMP BST1 KRTAP2-1 KRT222 LGALS3BP TCF15 CD248 CPNE4 OR10G4 MYBPC2 BHMT HYI CDH8 AOX1 XIRP1 ANXA8L1 TRPC6 PLA2G3 CLVS2 CRIP3 TLX3 STING1 SLC5A7 CHST6 SFRP2 RAB38 IL12RB2 TNFRSF10C BDKRB1 COX4I2 SDCBP2 MAT1A IL1B VIM NUAK1 CCL1 TNS4 PPP1R14A H3C12 GPR37L1 MAP1LC3B2 CDHR2 NDST1 DAW1 TMEM252 COL5A2 CCDC8 PPARGC1A GPR142 BHLHA15 CFAP74 KIAA1671 RIN1 HCN4 SERPINB9 MYO15B NPHS2 KRTAP4-8 GPR88 CLDN9 OXGR1 HDC CHRNB2 MUCL3 FBLL1 SLC16A5 CYP2W1 KCNAB3 HFE HOXB4 C16orf78 C1orf54 TRPM3 HTRA3 GCM2 DRD1 CX3CL1 RPS6KL1 FOXI3 EREG DNAH10 ADAMTS20 CXCL6 DLEU7 OR10A6 AQP9 CHADL PEAK3 KCNA3 DBX1 CCL8 HMSD SLCO4C1 DRC1 HES5 PRTN3 UBXN10 H1-1 LDAH TRIL CALML3 PCSK1 SMIM24 PCDHB15 TMEM40 CACNA1E CHRNB1 RNF152 TBPL2 ITGA4 AARD ACSS3 OR8H3 HLA-A OR4C46 CTPS1 CLIP4 MYT1 TTR WFDC5 GJD4 PRLHR SCRG1 RTP4 RFX8 OTP MTMR7 KLK13 PIEZO2 GBP6 DAB1 TP53AIP1 SLC7A4 S100A2 OR52L1 HOXC11 KRT33A CPEB1 TTBK1 C1QTNF12 NLRP10 LOXL1 OR4K2 TSPAN11 NRIP2 CA9 GPRIN2 ARHGAP40 PRDM14 GIMAP1 CPSF4L OR8B12 WFDC2 CARTPT RHCG H4C6 EPB41L3 FAM184B TBX15 RFTN2 ZIC5 VAMP5 ZNF280B C1QL2 ARHGEF15 DMRTA2 PNMA8B LAYN HEPN1 PROKR2 TMPRSS12 OTOP3 STAC TPM3 SPRR2G TAL1 PON3 TF SLC25A2 MEIOC SALL4 MYLK4 NRTN AKR1B1 RNASE10 FAXDC2 VWCE OR51I1 GFRA3 S100B CYBA KRT7 F2RL3 CPXM1 TAT AQP10 ALOX12 CA3 VSX2 LTC4S HLA-E ESRRG CYP27A1 SRD5A2 FJX1 PLEKHA6 RIIAD1 DRD5 KRT23 HMHB1 C2CD4B INSL6 GLYATL2 CTSW BAIAP3 VWC2 TACR2 THSD7B RSPO2 TXNRD1 NRG1 TINAGL1 WNT3 SERPINA12 S100A14 MMP14 CXCL5 SYNE3 QPRT APCDD1L SGIP1 M1AP ZNF716 EVX2 NFAM1 RETNLB BCL10 SOSTDC1 NID2 SERPINB1 ACY3 NRN1 ST8SIA3 TNFSF4 SH3TC2 EMILIN3 SYCP2L TYR LTF GJB5 FAM193A SCGB3A1 APOBEC3C COL14A1 RERGL SERPINA11 SALL2 ADAP2 MYF5 TACC1 MFAP4 SP9 AKR7A3 DPYS DYNLT5 LELP1 OR10A3 DAPL1 MYADM GALNTL6 CFTR BPIFB1 SLC2A3
